Paper: PMC9474399
Source: Rummagene, which extracts columns of genes from supplementary tables. Genes are given as human symbols even where the study used another organism, and not in the table's order.

Column: BLOOD_BLD-2022-018052-mmc2.xlsx-Supplemental_Table_1-Supplemental_Table_1_Genes_sequenced_for_BWH_Patients
Caption: Supplemental Tables 1-8
Genes (15): ASXL1 CBL DNMT3A GNB1 IDH1 IDH2 JAK2 PPM1D SF3B1 SRSF2 TET2 TP53 U2AF1 ZBTB33 ZNF318

Column: BLOOD_BLD-2022-018052-mmc2.xlsx-Supplemental_Table_2-Supplemental_Table_2_Genes_sequenced_for_Tocilizumab_Cohort
Caption: Supplemental Tables 1-8
Genes (23): ASXL1 ASXL2 BRCC3 CBL DNMT3A ETNK1 GNAS GNB1 IDH1 IDH2 JAK2 KIT KRAS MPL NRAS PPM1D SETBP1 SF3B1 SRSF2 TET2 TP53 U2AF1 ZBTB33

Column: BLOOD_BLD-2022-018052-mmc2.xlsx-Supplemental_Table_4-Unnamed_2
Caption: Supplemental Tables 1-8
Genes (22): ASXL1 BCORL1 BRCC3 DNMT3A GNB1 IDH2 JAK2 NF1 PDS5B PHIP PPM1D RAD21 SF1 SF3B1 SRCAP SRSF2 SUZ12 TET2 TP53 YLPM1 ZNF318 ZRSR2

Column: BLOOD_BLD-2022-018052-mmc2.xlsx-Supplemental_Table_7-Unnamed_2
Caption: Supplemental Tables 1-8
Genes (23): ASXL1 BCORL1 BRCC3 DNMT3A GATA2 GNB1 IDH2 JAK2 NF1 PDS5B PHIP PPM1D RAD21 SF1 SF3B1 SRCAP SRSF2 SUZ12 TET2 TP53 YLPM1 ZNF318 ZRSR2

Column: BLOOD_BLD-2022-018052-mmc2.xlsx-Supplemental_Table_8-Unnamed_5
Caption: Supplemental Tables 1-8
Genes (11): ASXL1 BRCC3 CBL DNMT3A PPM1D SF3B1 SRSF2 TET2 TP53 ZBTB33 ZNF318
